Paper: PMC5779959
Gene lists read by software from the paper's tables and supplementary files (Rummagene). Names were converted to human gene symbols, whatever the organism studied; row order is not kept.

Column: mmr-16-06-8808.nxml--Gene
Caption: Online Mendelian Inheritance in Man (OMIM; https://www.omim.org/) genes deleted and duplicated is presented in **Table III**  List of OMIM genes deleted and duplicated in both patientsGeneFBX025DLGAP2CLN8ARHGEF10MYOM2CSMD1MCPH1ANGPT2AGPAT5DEFB1DEFA6DEFA4DEFA1DEFA3DEFA5DEFB103BSPAG11BFAM90A7PFAM90A10PDEFB4ACLDN23MFHAS1ERI1PPP1R3BTNKSPatient 2WWOXMAFMAFTRRDYNLRB2CENPNATMINGCSHPKD1L2BCO1GANCMIPPLCG2SDR42E1HSD17B2MPHOSPH6CDH13HSBP1MLYCDOSGIN1SLC38A8MBTPS1DNAAF1TAF1CKCNG4WFDC1ATP2C2COTL1USP10CRISPLD2ZDHHC7KIAA0513FAM92BGSE1GINS2EMC8COX4I1IRF8LINC01082LINC01081FENDRRFOXF1MTHFSDFOXC2FOXL1FBXO31MAP1LC3BJPH3SLC7A5CA5ABANPZNF469ZFPM1IL17CCYBAMVDSNAI3RNF166CTU2PIEZO1CDT1APRTGALNSTRAPPC2LCBFA2T3ACSF3CDH15ANKRD11SPG7RPL13CPNE7DPEP1CHMP1ASPATA33CDK10ZNF276FANCASPIRE2TCF25MC1RTUBB3AFG3L1PGAS8GAS8-AS1URAHPPRDM7
Genes (5): CLN8, CSMD1, DLGAP2, GATA4, MCPH1

Column: mmr-16-06-8808.nxml--Duplication
Genes (59): ACSF3, ANKRD11, APRT, ARHGEF10, ATP2C2, BANP, CA5A, CBFA2T3, CDH15, CDK10, CDT1, CHMP1A, CIBAR2, CLN8, COTL1, COX4I1, CPNE7, CRISPLD2, CSMD1, CTU2, CYBA, DLGAP2, DPEP1, DRC4, EMC8, FANCA, FBXO31, FOXC2, FOXF1, FOXL1, GALNS, GINS2, GSE1, IL17C, IRF8, JPH3, KIAA0513, MAP1LC3B, MC1R, MTHFSD, MVD, MYOM2, PIEZO1, PRDM7, RNF166, RPL13, SLC7A5, SNAI3, SPATA33, SPG7, SPIRE2, TCF25, TRAPPC2L, TUBB3, USP10, ZDHHC7, ZFPM1, ZNF276, ZNF469

Column: mmr-16-06-8808.nxml--Unnamed_2
Genes (102): ACSF3, AGPAT5, ANGPT2, ANKRD11, APRT, ARHGEF10, ATMIN, ATP2C2, BANP, BCO1, CA5A, CBFA2T3, CDH13, CDH15, CDK10, CDT1, CENPN, CHMP1A, CIBAR2, CLDN23, CLN8, CMIP, COTL1, COX4I1, CPNE7, CRISPLD2, CSMD1, CTU2, CYBA, DEFA1, DEFA3, DEFA4, DEFA5, DEFA6, DEFB1, DEFB103B, DEFB4A, DLGAP2, DNAAF1, DPEP1, DRC4, DYNLRB2, EMC8, ERI1, FAM90A10, FAM90A7, FANCA, FBXO31, FOXC2, FOXF1, FOXL1, GALNS, GAN, GCSH, GINS2, GSE1, HSBP1, HSD17B2, IL17C, IRF8, JPH3, KCNG4, KIAA0513, MAF, MAP1LC3B, MBTPS1, MC1R, MCPH1, MFHAS1, MLYCD, MPHOSPH6, MTHFSD, MVD, MYOM2, OSGIN1, PIEZO1, PKD1L2, PLCG2, PPP1R3B, PRDM7, RNF166, RPL13, SDR42E1, SLC38A8, SLC7A5, SNAI3, SPAG11B, SPATA33, SPG7, SPIRE2, TAF1C, TCF25, TNKS, TRAPPC2L, TUBB3, USP10, WFDC1, WWOX, ZDHHC7, ZFPM1, ZNF276, ZNF469
